Source: Rummagene, which extracts columns of genes from supplementary tables. Genes are given as human symbols even where the study used another organism, and not in the table's order.

Genes (12): MYO1F, LAIR1, PTAFR, HCK, SELPLG, CIITA, AIF1, CTSC, SLAMF8, HLA-DQA1, NCF4, ITGB2
Column: 12967_2025_7234_MOESM1_ESM.docx-2-Gene

Genes (40): CD53, CD52, SAMSN1, ITGB2, EVI2A, CYTH4, FERMT3, CARD11, FYB1, MPEG1, HLA-DRB1, CTSS, SASH3, CD86, HCLS1, LSP1, SELPLG, CD74, PTPRC, HCK, ARHGAP25, LAIR1, NCF4, LAPTM5, TNFRSF1B, DOK2, LCP2, CYTIP, IL10RA, APBB1IP, CTSC, BIN2, NCKAP1L, PLEK, ARHGAP30, ITGAL, SLAMF8, MYO1F, RUNX3, CD4
Column: 12967_2025_7234_MOESM1_ESM.docx-3-Gene

Genes (19): PTPRC, MPEG1, CD5, ARHGAP30, TNFRSF1B, SLAMF8, ARHGAP25, CYTIP, LAPTM5, CD74, SELPLG, CCL5, DOK2, CTSC, SLAMF7, CSF2RB, SASH3, ITGB2, PLEK
Column: 12967_2025_7234_MOESM1_ESM.docx-4-Gene

Paper: PMC12573839
